Gene lists read by software from the paper's tables and supplementary files (Rummagene). Names were converted to human gene symbols, whatever the organism studied; row order is not kept.

Genes (5): SLC1A5, PSPH, PSAT1, PHGDH, SLC1A4
Column: 41467_2022_32272_MOESM4_ESM.xlsx-Fig_2b-Unnamed_2

Genes (25): NAPRT, IDH3A, LDHB, PDHA1, PARP1, IDH2, GLS, ELOVL3, ELOVL1, FADS3, ELOVL7, ELOVL4, SCD, IDH3B, NAMPT, G6PD, IDH1, PDHB, LDHA, SCD5, OGDH, PARP2, GPD1, PARP3, GAPDH
Column: 41467_2022_32272_MOESM4_ESM.xlsx-Sup_Fig_7a-Gene_expression

Paper: PMC9355973
